Gene lists read by software from the paper's tables and supplementary files (Rummagene). Names were converted to human gene symbols, whatever the organism studied; row order is not kept.

Genes (8): ACTB, OPN5, OPN4, ALDH1A2, GJD2, HPRT1, BMPR1A, EGR1
Column: fmed-11-1469275.nxml-Table_1-Gene

Paper: PMC11666368
